Paper: PMC10140525
Gene lists read by software from the paper's tables and supplementary files (Rummagene). Names were converted to human gene symbols, whatever the organism studied; row order is not kept.

Column: DataSheet_1.docx-0-Genes
Caption: was used as the internal control. The primers used for RT-qPCR were listed in **Table S1**  Click here for additional data file
Genes (8): CTSZ, SMIM22, ACP3, FAM3B, TFF3, GOLM1, MSMB, FCGRT

Column: DataSheet_1.docx-6-1
Caption: was used as the internal control. The primers used for RT-qPCR were listed in **Table S1**  Click here for additional data file
Genes (7): TUBB1, RRM1, TYMS, TUBA1A, TOP2A, MPG, AR

Column: DataSheet_1.docx-6-2
Caption: was used as the internal control. The primers used for RT-qPCR were listed in **Table S1**  Click here for additional data file
Genes (8): ATIC, TOP2B, TUBB, BCL2, TYMS, MAP2, A2M, NOLC1

Column: DataSheet_1.docx-6-3
Caption: was used as the internal control. The primers used for RT-qPCR were listed in **Table S1**  Click here for additional data file
Genes (6): DHFR, TOP1, TF, CMPK1, TUBD1, MAP4

Column: DataSheet_1.docx-6-4
Caption: was used as the internal control. The primers used for RT-qPCR were listed in **Table S1**  Click here for additional data file
Genes (5): MAPT, MAP2, ATOX1, TOP2B, TUBG1
